Paper: PMC12876910
Gene lists read by software from the paper's tables and supplementary files (Rummagene). Names were converted to human gene symbols, whatever the organism studied; row order is not kept.

Column: 41420_2025_Article_2913.nxml-Table_1-Protein_name
Genes (7): SIRT5, SIRT7, SIRT2, SIRT3, SIRT1, SIRT4, SIRT6
